Paper: PMC10349134
Source: Rummagene, which extracts columns of genes from supplementary tables. Genes are given as human symbols even where the study used another organism, and not in the table's order.

Column: 41467_2023_39854_MOESM10_ESM.xls-Figure_5a-Unnamed_1; 41467_2023_39854_MOESM10_ESM.xls-Figure_5d-Unnamed_1
Genes (5): MT-CYB MT-ATP6 MT-ATP8 MT-ND1 MT-ND2

Column: 41467_2023_39854_MOESM10_ESM.xls-Figure_S6c-Unnamed_2
Genes (57): E2F5 ANAPC1 CHEK2 CDK1 PLK1 CDC25C MCM4 TGFB1 MCM6 ORC6 ORC5 ANAPC7 STAG1 CDK2 CDC20 ORC4 MCM7 ORC1 CCNB1 BUB3 CDC23 GSK3B CDC6 SMC1A SKP2 YWHAG SMC3 ORC2 CCNA2 TTK E2F2 HDAC2 ESPL1 RBL1 CCNE2 MCM2 CDC27 GADD45B ANAPC5 E2F3 CCNB2 ATR CHEK1 CDC45 PCNA MCM3 MAD2L1 DBF4 BUB1 BUB1B CDC25A YWHAZ CDC7 RAD21 PRKDC YWHAQ STAG2

Column: 41467_2023_39854_MOESM10_ESM.xls-Figure_S6d-Unnamed_2
Genes (21): MCM4 POLE2 MCM2 PRIM2 RFC5 RNASEH1 RFC4 POLA1 POLD4 RFC3 RFC1 RPA1 PCNA MCM3 FEN1 DNA2 MCM6 POLD3 MCM7 POLE PRIM1

Column: 41467_2023_39854_MOESM10_ESM.xls-Figure_S7a-Unnamed_1
Genes (9): PKM DLD IDH1 OGDH PGK1 NDUFAB1 MT-ND4 SDHA DLAT

Column: 41467_2023_39854_MOESM10_ESM.xls-Figure_S7b-Unnamed_1
Genes (5): MT-ND4 MT-ND1 MT-ATP6 MT-ND2 MT-CYB

Column: 41467_2023_39854_MOESM10_ESM.xls-Figure_S8f-Unnamed_1
Genes (6): MT-ND4 MT-CYB MT-ATP6 MT-ATP8 MT-ND1 MT-ND2

Column: 41467_2023_39854_MOESM4_ESM.xls-Sheet1-Supplementary_Data_2_List_of_LRPPRC-binding_transcripts_FPKM_30_
Caption: reproducible with the two biological replicates (FPKM > 30, Fig. 3c, d, Supplementary Data **2**)  Supplementary Data 2
Genes (1417): CUTA HMGXB4 MAP2K2 S100A10 ENAH KRT81 PAPSS2 H2AC21 ATMIN CSE1L TMED2 STXBP1 TRIP10 PUM2 ICMT NFE2L2 DFFA YKT6 KRT18 SSR2 PABPC4 VAMP3 PKP4 CHP1 KIF1C NR3C1 CCT4 ZNF146 CHKA MITF TRRAP KIF3C TNRC6A DDX10 RFX7 FADS1 ACTN4 EML1 CHERP PITRM1 MYO10 ICE2 AP3D1 AP2S1 NMD3 PARP1 TTI1 TGIF2-RAB5IF CCDC86 PITPNA ZYX KARS1 APBB2 EIF3F PSMA6 NEDD4 MED15 FMNL2 BIRC5 ZKSCAN1 UBE2E1 SIKE1 COPS7A HSP90AA1 MYOF CAST EGLN1 CPNE3 NUP205 RAB3GAP1 SF3B2 ZNF644 HUWE1 DST VPS37A SNRNP200 PDXDC1 EEF1A1 NBPF19 AKR1B10 PPP2CB GABARAPL2 JAK1 PPME1 HIGD1A ANKRD40 PPP2R5D WBP11 CNOT7 ZHX1 U2SURP DDAH1 ANKHD1-EIF4EBP3 SUPT16H SMARCA4 REPS1 RPF2 TASOR2 PLPBP ACTB RPLP2 NRAS PRKACA HNRNPAB ACP1 NOP58 SSRP1 ASH1L ALAS1 APEX1 ZZZ3 SREBF2 XPO5 ATP5PB SORT1 CHD3 METAP1 TCF12 MSN PI4KA CSNK1A1 EIF3E RSRC1 SND1 PEPD ARFGEF2 DNMT1 NCOA3 MT-ND2 ZNF800 UTRN FNDC3A PSME4 ZNF217 MAP1B HLTF LANCL1 GMFB BCL9L MYBL2 RPS15 TIMELESS MAPKAPK3 KIF2C RANBP1 STARD7 MED13 PRR11 ZER1 SNRPE SRRM2 ATAD2 XRN2 RRAS2 SEC24C NT5E AP3M1 ARHGAP21 ERGIC1 LTA4H FOSL1 TOMM6 PIP5K1A DPYSL2 PAPOLA EIF2S3 ANXA5 EXOC7 MTMR12 MFN2 BCL3 ASAP1 DAP PLP2 C3 TCERG1 HNRNPK CSRP2 PRAME RNF4 OSBPL8 RIOX1 TMBIM6 PPP2CA UBR2 POLE3 AP1B1 CENPA SON BIRC3 RPS17 SIPA1L1 IGF2BP1 SCRN1 MRPS18B LRPPRC EEF2 DCAF8 WDR45B SH3D19 MRPL20 ANXA1 PHF10 RFX5 ATF7IP HSPA4 TFAP2A TPM1 EMP3 MRPL3 TMEM14A RPL7L1 AKIRIN2 FECH MT-ND5 ATP5PO BLTP3B BDP1 RC3H2 PTMA UBQLN1 TEX10 DEK CAP1 NF1 HIPK2 NUF2 YEATS2 ANKLE2 RGS10 RRAGA GYG1 TASOR TJP1 BASP1 UBALD1 GABRB3 KLF6 ASF1B RCN1 LRRC58 MDFIC VCP MYBL1 AKR1B1 YWHAG PCMTD1 MGAT4B COPG1 RNPEP RAB31 PRR13 MAT2A PSMD14 LDHA NDUFAB1 UBE4A NBR1 GNAI2 NOL11 GNG12 ZBTB38 OAS3 FAM91A1 RALGAPB MAF1 PRKD3 RAI14 TSC22D1 HNRNPF CEP192 TRAPPC1 MDH2 GTF2F1 CRK RPL7 RAB6A UHMK1 COPB1 TPM3 RRAGC CALM2 DOCK1 UBE2C MAP4K4 NCAPD3 ACTN1 CAPRIN1 C6orf62 NFIB EP300 TUBB SF1 BZW2 ZNF721 TWF1 TNS3 PSME1 NFYC IARS2 NCOR1 MORF4L2 MORF4L1 ORC4 VARS1 AFAP1 GABPA KDM1A USP6NL RPL12 TAF4B MED25 WWC2 FNDC3B ANKIB1 YWHAE PTGES3 KIF3B OPA1 MYO1B ADNP2 RPS4X ZC3H11A MCM3 AHR SEC23IP KDM3B SPAG5 GMPS COX6A1 FLNA ATXN2L RAB8A FASN CANX AXL MGLL DHX9 RPA1 RTF2 NF2 ATN1 ADD1 RPN1 PALLD YBX1 RPL39 RAB5IF CDK16 SMAP1 SLC25A32 CCT5 ZNF83 YAP1 NPRL3 RPS11 PCNX4 SERTAD2 SEC24A PTMS MPRIP CCN1 ZNF638 HIPK3 ATP6V1D RIF1 ZCCHC14 HNRNPU ATP6V0C MFN1 HMGA2 EID1 DDX39B RBMX RPL11 MCM4 SETX IPO7 MIB1 MPV17 BCL2L1 ZDHHC4 PIKFYVE SZRD1 ILF2 ADIPOR2 ARMC10 STAU1 EIF3L CHD8 ARHGDIA HACD3 PSMB7 ACBD6 AK4 MCL1 PRRC2A RBM23 UROD TMEM147 MYH10 MYL12B EIF2AK2 MBNL2 MCM8 DYNLRB1 LTN1 TAB2 MTMR2 SETD5 SPAG9 ZNF462 GPI MIDN RBBP6 NFKBIA TMPO PAFAH1B1 ECPAS FAM107B SET HNRNPA2B1 NSMAF ARPC1A RAB7A CDC42EP3 SIN3A BROX CALR GDI2 PXK DXO CEP170 SF3B1 INTS8 ASCC3 TACC3 CARM1 MRFAP1 PTK2 RALGAPA1 SHMT1 NFIC MAGED1 RPL17 BCCIP OGDH UCHL1 NSD1 RAF1 UBA1 NNMT P4HB LARP1 TAF2 SDHA HBP1 EBNA1BP2 MTHFD1 SAMHD1 FERMT2 PABPC1 SGTA RLIM SEC24D SMG1 ALDH1A1 YLPM1 HNRNPUL1 TOPBP1 MAGEA4 MAPRE1 RHOBTB3 EXOC2 RPS6 DDX6 CPSF3 SAP130 HSPD1 CCT7 ADAR AGFG1 DDX5 TUBB4B CFL1 CTNNBIP1 NARS1 FLII SACK1D CTDSP2 YWHAQ NME1-NME2 YBX3 MSH2 GOT2 HNRNPL ARID1B MYC DLG1 EIF4G1 CKS1B TUBA1C BNIP3L MAP3K20 CKS2 S100A11 DDX21 DROSHA GATAD2A MACF1 ATP5F1B KDM5A TCEA1 DENND5B BPTF PHACTR4 BMP2K RPS3A DHX40 ERF RSF1 MAPK9 RPS5 TAF9B CCND1 MOB1A PHLDA1 KIF20A RNMT AZIN1 SEC14L1 FTSJ3 NPM1 IARS1 CTCF BAG6 ACTG1 SMCHD1 TOMM34 USP7 ARHGEF12 HADHB PLAC8 DHX15 MELK GRB2 AGPAT1 POM121C CERS2 FOXK2 RPL3 RRM1 SAMD4B MLF2 SHC1 BIRC6 GPS2 EAPP SMAD3 PPM1G TBL1XR1 PSMC4 ZNF770 PSMA7 PHACTR2 EPRS1 ANO6 STMN1 HSPB1 NPLOC4 RRP1B MAPKAP1 RAB1A LMNB2 SS18 WARS1 PRKAA1 PYGL ARHGAP5 SSH1 RPL34 CCT2 BAIAP2L1 ZNF532 ARID2 DDX3X IFNGR2 EIF3B KRT7 NOP56 SNX6 TRAM1 EIF2S1 PGAP2 MEPCE NEDD9 WASHC2C LRRC59 USP9X FTH1 WASF2 PPP4R3A CSNK2A2 PRRC2B ELOVL5 CBX6 KIF4A ACO1 OXSR1 CD44 SRPK1 IRAK1 PICALM USP39 ITPRID2 NT5DC2 MTA1 DPYSL3 CACYBP SMC4 RAVER1 PCNP SELENON SORBS3 HSPA8 HECTD1 MRPL37 COPA ANKRD17 EIF5 RPRD1A NSMCE1 ZFP36L1 ZNF148 RCOR1 POC1B SCFD1 PTPRA RABGAP1 NIBAN2 WDR1 MYH9 GLUD1 PRDX3 PPP6R3 FADS2 RTN4 TAB3 TPGS2 RPS27 MED1 ABL2 AP1G1 PPP1R12A TUBA1B MINK1 NFAT5 ACAA2 FBH1 TBC1D22B SHKBP1 RRM2 TOP2A ANAPC5 NME4 BAZ1B CAPZA1 MT-CO1 PA2G4 HSP90B1 TRIAP1 LDHB SP1 ARFGEF1 RAB2A PDCD2 MTOR TCP1 SUZ12 SMIM15 SNRNP70 ACTR1A RBBP7 OST4 SDHB AMD1 ARPC2 FOXM1 HNRNPC GSTK1 TNPO1 TNPO2 DIAPH1 AP2A1 ANXA4 TMED5 RCAN3 GUF1 APOBEC3B METAP2 USP32 DHX38 DONSON YME1L1 WDR62 AAK1 SLC35D2 ILF3 PEG10 DOCK5 SLC25A36 BUB1 IER2 TRAP1 KIF18A PTBP1 RAB1B RACGAP1 HEATR1 CAPZB TES NCOR2 ZNF664 SCYL2 SRCAP HMGN4 ARCN1 KMT2D ETS1 PARD3 PBX3 CLTA GART ZFP1 CNOT9 RPL30 USP24 TRIP12 PTPRS TARS1 ANP32B TTC3 IGF2BP2 BAZ2A CAMKK2 KMT2A SLC38A2 AKAP12 MT-ND6 DDX42 CTNNAL1 STK25 CDCA2 VKORC1 EIF4H TOP2B ACSL3 IDH1 RPL26L1 BLTP3A HDGF CBX5 MTHFD2 NAMPT KMT2C DPP9 PRELID1 CREBBP EHBP1 EZR RPLP0 UBE3C MEF2D TALDO1 HMGA1 USP1 PPP2R5C SLC7A5 GNAS PATL1 STAG2 MRPL45 EIF3A UBAP2L ADGRG6 MECOM ASAP2 NOP14 BRI3 DBN1 PDCD6IP SIPA1L3 RANGAP1 PPP3R1 BZW1 DNAJA1 HSPA1B NFKB1 WWTR1 STK4 UBR4 TYMS BRPF3 SMPD4 LAPTM4A CAND1 SRSF11 C12orf57 SPATS2L RBM3 HNRNPD RAD17 OXA1L PTPN11 NPEPPS CAPRIN2 PARP14 KRT8 ARPC1B SEC23A GABPB1 MTPN ZNF410 IER3 G6PD DLST RPL13A SOS1 PDE4D USO1 RPL22 RPL29 MT-ND1 ACBD5 WDR43 MRPS23 CKAP5 CALU RPL36A PHC3 MBNL1 RBBP8 HIP1 ZBTB4 KIF5B VKORC1L1 RANBP2 MET GIT2 DNM1L ATP5MC2 TNFAIP1 PRC1 SDCBP DNM2 EIF2AK4 HNRNPA3 MCFD2 ALDOA TMSB4X PCBP2 FDFT1 KPNA2 ZFR CNOT1 PRDM4 SNRNP40 NT5C2 PLK2 CCNE2 CCNB2 SRP9 CS TIMCC BRD2 ARMC1 PCNA ECT2 CD24 EIF3C SLC71A1 ARID1A H1-4 ETF1 ROCK2 RFC1 SMAD5 STRAP STIP1 ERBIN SRSF2 NUP62 YWHAZ CUL1 THOC5 EIF4B KLHL5 TMX2 SUMO3 DNAJC13 WDR26 PRKDC FABP5 BICC1 HNRNPM SLC25A5 CCDC88A DPP8 NCAPG HTT MCM7 CDK6 NRDC CDK2 CRIM1 TAGLN2 EIF2AK1 MCMBP EIF3G PWP1 SACS PAK2 UBXN2B RPS25 NCAPG2 FKBP4 ITSN2 CHD4 TICRR NACA HMGCS1 PDLIM5 WASF1 USP14 RPL19 PPP1R11 AFF4 PHB2 SPARC EFR3A LMNB1 NCOA6 GLE1 PRKAR2A PRPF8 LYPLA1 DDX17 CTPS1 CSDE1 MT-ND4 ATP1B3 QSER1 CRTAP GLS EPB41L2 ARPC3 CIC ZNF106 IPO8 SMARCC1 TSR1 GOLGA5 THOC2 MT-ATP6 ANLN DAZAP1 VCL IPO5 CCT3 POM121 MCM6 POGLUT3 RPS2 DCAF7 PES1 HADHA NETO2 TUBB3 PRPF40A MRPS22 CDV3 ACAP2 CUL4B NEK6 AGO2 GHITM ATE1 NDUFA2 CBX3 LASP1 CDC20 ZC3HC1 RICTOR LARS1 MAZ RAN PXN MDM2 CYP24A1 PTP4A2 CTNNA1 ITGB1 ALDH3A1 PPP4R1 ASXL1 SLC25A6 MARK3 PTPA LPP RPL5 EPS15 STIL RPL27 DAZAP2 HIVEP1 SPRY4 UBE2Q2 VIM NCBP1 CCNB1 CILK1 GPHN GJC1 DIAPH3 GOLM1 ARPP19 AP3B1 IMMT KHSRP PGAM1 DIP2B ABCE1 UBE4B GNA13 HSPA9 GNG5 AP2B1 NCAPD2 DAD1 PIAS3 SH3BP4 NUP43 SKAP2 CCDC6 API5 STK38 RUVBL2 KMT2E DYNLL1 AHCTF1 MRPS7 CAV1 USP11 EIF2A GAPVD1 ZNF207 PIGT PGLS CENPN DICER1 MTUS1 WBP2 PSMD1 PSMD2 PTPN13 MT2A FAM120A FLOT1 SLC35A4 FBRSL1 R3HDM1 PSMC1 PPARG MTDH TRIM14 COX7C HNRNPH1 ZFYVE21 MRPL49 LRRC8D ZMIZ1 HSD17B12 FRMD6 ZWILCH FARSB RPL7A HSPA1A RAC1 ARF1 ACIN1 AKAP13 CAMSAP1 RAD23B POLD2 EIF4G2 VPS54 YWHAB RAB14 MYCBP RPL35 NSD2 CAMSAP2 LGR4 DMXL2 HOXA7 CSNK1G1 NUP214 BMI1 IFITM2 WDR70 OAZ1 HNRNPA1 NUP50 NUDC AFDN PIK3R4 KIF1B SRXN1 RB1CC1 DLAT IL6ST AARS1 DBI COG5 MRPL36 NUDT21 TRIQK NLGN2 CDC42BPB PFN1 NAP1L1 UBB KIF2A CYP1B1 EIF1 C2CD5 ACACA NIPBL FTL SDAD1 NONO KDELR1 FSCN1 TMCO1 SPTAN1 EIF4A1 RPS6KA3 EGFR IQGAP1 CDIPT RPL41 CHRAC1 GSPT1 DYNC1H1 WASHC5 PHC2 CALM1 SCAF4 PKM PDS5A AKR1C3 CLTC ALMS1 SSU72 SMG7 CIZ1 TXNRD1 FANCI ANAPC1 NUP155 STAT1 TNIP1 SCD SMARCD1 LBR WNK1 PRMT5 PLS3 HCFC1 EML4 MOB3A COPB2 FKBP15 XPO6 USP10 YY1AP1 FIBP CSNK2A1 CCT6A TACC1 VCPIP1 CCNI HSP90AB1 TMEM184B UBE2Z BEX1 TRIM37 USP22 CNOT8 NUP98 KIAA1191 NUP153 ENO1 DERA FKBP1A POLA2 CGGBP1 TXNDC5 AKAP10 EGR1 CTNNB1 SRRM1 ZNF195 HDLBP CLINT1 TIMM50 WSB2 MT-CYB C1QBP RBBP4 CDCA8 GNB1 TTK UBR5 ELAC2 JADE2 AKR1C2 RPL8 ACTR2 SNX17 RNASEK DSTN SKP2 UBE2E3 TGM2 ZMYM4 MT-CO3 PHIP ATP5MF AHNAK2 PERP TGFBI RDX MTREX MYO9B TAOK1 SP3 MMS22L SYNJ2BP RAI1 NUCLEOLIN NUP188 IFITM3 PHC1 RFWD3 MARCKSL1 VDAC1 SERINC3 ELF4 ZNF318 MFF ARF4 HMGN1 EIF5A C12orf75 DKC1 EIF3CL WDR82 ZBTB35 CAPN2 AREL1 CDC25B TRIM28 ATXN10 TEAD1 LARP4B LITAF SPIRE1 GLO1 GBF1 PHKB CORO1C TPM4 RPL4 ANXA2 ATP2A2 UTP18 AP2M1 DENND4C THAP11 XRCC6 SEC24B DDB1 APLP2 TDRD12 SEC16A NCKAP1 DCBLD2 BLTP2 PCM1 ITCH KDM2A PPP1CA NCOA4 SEC31A EPN1 TRIO XRCC5 TPI1 E2F4 NLN ADNP MAPK6 ATF2 SF3A1 TARBP2 NCOA2 RPSA CALM3 PRCC IWS1 EEF1G ETV6 MARF1 ELK1 CDC37 TCF20 RNF213 PRPF6 CMIP FKBP8 SH3GLB1 WWP1 ID3 MAP1LC3B B4GALT2 PTPN14 XPO7 RPL6 CCT8 AHNAK SLC38A1 CTSD RPL15 ARHGEF10 UAP1 RPL26 CDK13 DNAJC8 HBS1L TFDP1 RPS18 GORASP2 ERRFI1 CAP2 YTHDF3 MED14 RACK1 ACTL6A GNE MRPL35 RNF216 CLIP1 RBM25 KPNB1 RPRD2 EIF4A3 FBXO7 PRRC2C CD164 C11orf24 NAP1L4 COTL1 ABR CUL3 POLR2A PDP1 GIT1 PSMD3 C1orf122 RHOA TM4SF1 DNAJB6 SH2B3 MAP7D1 GTF2I SMARCD2 RNF44 PSME3IP1 MYO1C ELOVL1 DCAF6 SMS AAMP SLC25A13 CLIC4 STAT3 CYB5R3 RARS1 DYM GAPDH APIP TAX1BP3 RPS24 SPTBN1 UBP1 MAP4 CNBP HIF1A FRYL CDK5RAP2 MTCH1 TUBA1A USP34 PIK3C2A PPP1CC RAD21
